Source: Rummagene, which extracts columns of genes from supplementary tables. Genes are given as human symbols even where the study used another organism, and not in the table's order.

Genes (31): RORA, INS, UCP1, TP53, UCP2, PPARA, AKT1, IGF1, GCG, ALB, PPARG, ADIPOQ, MTNR1B, CRP, SLC2A4, UCP3, IL1B, APOE, LEP, PPARGC1A, MTNR1A, GSK3B, HNF4A, IRS1, IL6, SIRT1, RORC, STAT3, RORB, TNF, CAV1
Column: fphar-16-1633326.nxml-TABLE_5-Gene

Genes (397): TTC8, CYP27A1, ABCB11, EIF2AK3, IL2RA, LAMA1, PLAGL1, MCOLN2, SLC19A2, TRMU, PPM1K, ABCC8, GBE1, IGF2BP2, PYGM, MCF2L2, SC5D, SELENOP, CAD, INSR, LDLR, PIK3C2A, HBA1, SUMO4, MEFV, IRS1, ACTA2, INPPL1, ITPR3, MTHFR, CYP11B1, CBX5, FN1, NEUROD1, SLC6A14, ABCA1, PGM1, MGP, MT-ND1, POMC, CETP, NPPA, TMTC1, F2, BBS7, SULT4A1, LCT, SARDH, TG, ABCG2, IAPP, HSPG2, F9, SLC25A12, CYP11A1, CYP7B1, LIPE, SLC12A3, ASL, PPARG, DARS2, FMO3, OGA, AGA, MRAP2, MT-ATP6, CYP2A6, ADCY3, NR0B2, OPLAH, GYG2, SNCA, HSD3B2, MCOLN3, GPX3, ABCG1, PRLR, GCGR, MKKS, SLC5A2, PPP1R3A, APOA2, PNPLA1, FGA, SLC39A8, IFIH1, AZGP1, ABCC3, APOC3, G6PC2, LDHA, NPC1, PCSK1, FOXP3, SDCCAG8, CCR5, GCKR, MTNR1B, GALNT2, SLC22A11, MT-ND3, ACADSB, ACTG1, SLC2A4, APOA4, KLF11, BSCL2, GNAS, SERPINA1, HADHA, CYP17A1, PFKP, MT-ND5, FTO, HFE, CEL, SLC40A1, ACE, HSD11B1, HBB, PYGB, HLA-DQA1, MTIF2, KIDINS220, SAA4, PRL, AKT2, APOB, CPT1A, PTPRN2, MTO1, MVK, MIA3, LIPC, IGF1, NLRP3, NQO1, TARS2, MCCC1, SUV39H1, AHSG, APOE, BGLAP, PTHLH, DNAJC19, MTRR, COX8A, CARTPT, CLU, DPP4, MMAB, AGRP, GYS2, BBS9, IL1B, TM6SF2, MMUT, INPP5E, LDLRAP1, TCN2, WFS1, SH2B3, PRNP, NR1H4, FGF21, MAGEL2, PEX2, DYNC2I1, AKT1, UCP3, GCK, LPL, CST3, NTRK2, GBA1, PTH, TCN1, GRN, LIPA, PEMT, ADRB3, CYP4F2, PMP22, DRD2, BBS10, PHGDH, DBH, GAST, CPT2, GCG, IARS2, ABCA7, BLK, LCAT, CDKAL1, PAH, QRSL1, FARS2, CYP2C9, ABCB1, GLIS3, OAS1, CD38, PCSK9, CTLA4, PPARGC1A, PSEN1, APOA5, H6PD, SLC16A1, ANGPTL3, PSEN2, STAT3, SLC19A3, TUB, PTPRN, ZFP57, SDC3, HCAR2, AMPD1, TUFM, MSMO1, MT-ND4, IL6, ASS1, CBS, ADIPOQ, TCF7L2, TPMT, APCS, LEP, MT-ND2, ACADM, KCNJ11, SLC22A5, PRKAG2, UCP1, SLC16A11, LEPR, NDUFB3, PTF1A, SLC30A8, PAX4, CYP21A2, MYD88, ACADVL, GYS1, TFRC, HNF1B, C3, HAL, TNF, PPARA, KCNJ1, ACADS, POLG, KCNJ2, TRIM32, ANGPTL8, CPS1, CAT, POLG2, CNR1, APP, MFGE8, PDHA1, BBS1, UGCG, BBS2, USF1, TNFRSF1A, GGT1, MTR, VARS2, SDC2, REN, FH, SAA1, SLC17A5, GTPBP3, LIPG, MAOA, PDX1, CLEC16A, GNRH1, A2M, KCNQ1, HNF4A, VKORC1, SLC39A14, GSK3B, NR3C2, ARL6, SLC2A2, KL, AGPAT2, SHBG, TNFSF11, PCBD1, SDC1, ENPP1, HLA-DRB1, GAD2, HLA-DQB1, ACAT2, UGT1A6, CNNM2, GLA, HADH, APOA1, EPO, COL6A1, COG2, SLC22A3, PNPLA2, SPATA31H1, SLC17A1, PEPD, POR, TRPM6, FGF23, TRIB1, DHCR7, BCAR1, SLC30A10, CYP24A1, ALMS1, HNF1A, BBS5, AIRE, SELENOS, DLD, APPL1, G6PD, LECT2, SLC25A20, SERPINA3, CISD2, CPE, APOC2, CASR, CTH, BHMT, CYP7A1, MBOAT7, CHDH, CNDP1, MMACHC, UCP2, CRP, ARG1, G6PC1, CP, GSS, TMPRSS6, MAT1A, GHRL, INS, GLP1R, GPT, UGT1A1, PNPLA3, BBS4, TST, ACOX1, SLC2A9, PHKA2, MC4R, ALB, TRMT10A, GLUD1, PSPH, DCD, ALAS1, AGRN, MRPS22, CAV1, RETN, SLC22A12, CLPS, ACAT1, HSD11B2, UQCRC2, SEL1L, SMPD1, MTTP, CAPN10, CLN3, ATP6AP2, MTIF3, MT-CYB, COXFA4, GNMT, PTPN22, SREBF1, ABCC2, SORL1
Column: Table2.xlsx-Hoja1-Genes_from_Cluster_Disease_of_metabolism

Genes (109): ADIPOQ, ANGPTL8, CAPN10, IAPP, GYS1, BSCL2, UCP1, APPL1, ACE, INSR, AKT2, HNF1B, WFS1, MIA3, SLC22A3, PPARA, IGF1, IL1B, TRMT10A, PLAGL1, CDKAL1, ALB, AKT1, MTNR1B, ENPP1, ITPR3, KCNJ11, SLC30A8, SH2B3, CLPS, RETN, SLC2A4, BCAR1, PTPN22, TMTC1, ZFP57, APOE, HSPG2, KCNQ1, CAV1, PMP22, BLK, IL6, GLP1R, CEL, INS, SLC2A2, PTPRN2, MT-ND1, HADH, HBA1, ABCC8, CLEC16A, OAS1, PPARGC1A, GCG, LEP, APCS, IGF2BP2, LIPE, GCGR, IRS1, HLA-DQA1, MCF2L2, GSK3B, KLF11, SUMO4, CTLA4, PTPRN, SLC16A11, INPPL1, SHBG, HNF1A, GAD2, UCP2, STAT3, HNF4A, FOXP3, SLC30A10, PDX1, SLC16A1, AGPAT2, ALMS1, PTF1A, PPARG, UCP3, GLIS3, IL2RA, CCR5, CISD2, POMC, SLC19A2, NEUROD1, DPP4, SLC5A2, PPP1R3A, EIF2AK3, TNF, CRP, SEL1L, IFIH1, GCK, TCF7L2, ADRB3, HLA-DRB1, HLA-DQB1, PAX4, GLUD1, CD38
Column: Table2.xlsx-Hoja1-Genes_from_Cluster_Glucose_metabolism_disease

Genes (102): PAX4, MIA3, LIPE, INPPL1, ANGPTL8, PPARGC1A, TCF7L2, BCAR1, RETN, GLP1R, GYS1, SLC30A8, ABCC8, KLF11, PDX1, HBA1, PPP1R3A, APCS, CTLA4, SUMO4, PTPRN2, SLC2A4, PTPN22, OAS1, KCNQ1, CAV1, IL1B, CLEC16A, SEL1L, HSPG2, HLA-DQA1, PPARA, IL2RA, IAPP, SLC22A3, MTNR1B, AGPAT2, STAT3, PLAGL1, WFS1, SH2B3, HNF4A, AKT2, EIF2AK3, BSCL2, HNF1A, UCP1, CEL, ZFP57, ADIPOQ, CLPS, TMTC1, CRP, GCK, GCGR, IGF1, CISD2, CAPN10, AKT1, HLA-DRB1, INS, MT-ND1, SLC19A2, PTF1A, INSR, PPARG, IRS1, ALB, ACE, LEP, IFIH1, PMP22, GCG, HNF1B, PTPRN, TRMT10A, DPP4, BLK, ADRB3, CCR5, IGF2BP2, SLC5A2, KCNJ11, ITPR3, APPL1, ALMS1, APOE, FOXP3, SLC30A10, NEUROD1, GSK3B, GLIS3, IL6, CD38, GAD2, ENPP1, UCP3, MCF2L2, CDKAL1, TNF, SLC16A11, HLA-DQB1
Column: Table2.xlsx-Hoja1-Genes_from_Cluster_Diabetes_mellitus

Genes (45): GHRL, CNR1, KIDINS220, AGRP, TRIM32, FTO, BBS5, NTRK2, SDCCAG8, ADIPOQ, MAGEL2, ADCY3, TTC8, RETN, INPP5E, SLC6A14, MC4R, BBS10, TUB, IL6, LIPE, ADRB3, BBS7, ARL6, PPARG, NR0B2, UCP1, ENPP1, PCSK1, GNAS, UCP3, BBS9, BBS2, LEP, MRAP2, INS, CPE, PNPLA3, ALMS1, CARTPT, BBS1, BBS4, POMC, MKKS, LEPR
Column: Table2.xlsx-Hoja1-Genes_from_Cluster_Obesity

Genes (28): CHKB, BTBD9, CRY1, CRP, CLOCK, CSNK1E, LRRK2, HLA-DRB1, INS, PHOX2B, LEP, ALPK1, PER2, HLA-DQA1, SNCA, GBA1, REN, CPT1B, P2RY11, SLC6A3, HCRT, PER3, HLA-DQB1, HCRTR1, TNF, CSNK1D, HCRTR2, TNFRSF1B
Column: Table2.xlsx-Hoja1-Genes_from_Cluster_Sleep_disorders

Genes (24): IGF1, ADIPOQ, RETN, SLC5A2, IAPP, GLP1R, GCG, LEP, AKT1, TNF, DPP4, ALB, APOE, IL6, CRP, PPARG, HSPG2, APCS, PPARA, PPARGC1A, SLC2A4, IL1B, IRS1, INS
Column: Table2.xlsx-Hoja1-Genes_from_Cluster_Type_2_diabetes_mellitus

Paper: PMC12279780
